Paper: PMC11354253
Source: Rummagene, which extracts columns of genes from supplementary tables. Genes are given as human symbols even where the study used another organism, and not in the table's order.

Column: ijms-25-08739.nxml-Table_1-Gene_Involved
Genes (7): KCNG4 KHDC3L MEI1 NLRP7 PADI6 REC114 TP53
